Paper: PMC10978835
Source: Rummagene, which extracts columns of genes from supplementary tables. Genes are given as human symbols even where the study used another organism, and not in the table's order.

Column: 41698_2024_566_MOESM1_ESM.pdf-0-Symbol
Genes (22): DCX DLL3 ELAVL4 ETNPPL FGF13 FGF9 GPR17 HPCAL4 KCND2 NMNAT2 OPCML RAB33A RALYL RUNDC3A SLC17A6 SNAP25 SNAP91 SYN1 SYT1 TAGLN3 VSNL1 ZFPM2

Column: 41698_2024_566_MOESM1_ESM.pdf-0-Unnamed_0
Genes (23): CA10 CCK CHGA CHGB DNM3 DYNC1I1 EYA1 INA INSM1 KIF21B MYT1L NCAN NEFL NEFM NSG2 PAK3 PLPPR1 SCN3B SH3GL2 SOX11 STMN2 TMEM35A TOX3

Column: 41698_2024_566_MOESM1_ESM.pdf-1-DLX5
Genes (22): ACTL6B AMPH BCL11A BTBD8 CLGN CRABP1 CRYM ELAVL2 GNAO1 GNG3 GNG4 GRIA2 KCNB1 NAP1L2 NNAT NPY OMG PLP1 RPRM SV2B TAC1 UGT8

Column: 41698_2024_566_MOESM1_ESM.pdf-1-Unnamed_0
Genes (24): AK5 BEX1 CAMTA1 CDKN2A COL11A1 DGKB ERBB3 GABRA1 GABRA2 HPCA KIF1A MBP NRGN NRXN1 PLAAT1 PPP1R1A REEP1 SCG3 SCN3A SLC12A5 SLC17A7 STMN4 TCEAL2 TMEFF1

Column: 41698_2024_566_MOESM1_ESM.pdf-2-PKIA
Genes (25): ASCL1 ATP10B ATP1A3 ATP6V1G2 BASP1 BCAS1 CDC7 EEF1A2 ELMO1 FGF12 GRM3 KCNE5 LY6H MAGI1 NAP1L3 NKX2-2 PAK5 PCSK2 SOX10 ST18 TAC3 THSD7A TSPAN31 ZNF536 ZNF804A

Column: 41698_2024_566_MOESM1_ESM.pdf-2-Unnamed_0
Genes (25): B4GALNT1 CDK4 CNTN1 CYP27B1 DAAM2 DDX25 DUSP26 FA2H FUT9 FXYD7 GABRB1 HOXA2 KIF5C KLHL9 KLRC3 NOL4 PCP4 PEG3 PHACTR1 PROM1 RASL11B SERPINI1 SOX4 SST WASF1

Column: 41698_2024_566_MOESM1_ESM.pdf-3-Up
Genes (24): BCAN BSN CDK5R1 CSPG5 CSRNP3 CXXC4 GDAP1L1 KCNK1 KLHL23 LRRTM4 MOBP MOG MSTN NRXN2 OLFM1 PDZRN4 PTBP2 RBFOX1 RIMBP2 RNF144A SCN2A SNCB TOP2A ZNF423

Column: 41698_2024_566_MOESM1_ESM.pdf-3-MYOT
Genes (24): BRINP3 CDH18 CELSR3 CRB1 CRMP1 EEF1AKMT3 EPHB1 GABBR1 KCNJ16 KIT METTL1 NAV3 NELL2 NMU NTSR2 NUDT11 PCSK1N PPP1R16B RAPGEF4 RIT2 SATB1 SUSD4 SYNGR3 TSFM

Column: 41698_2024_566_MOESM1_ESM.pdf-4-C6ORF134
Genes (25): ALDOC ANO3 ARPP21 B3GALT2 CENPU CUX2 DGKI DTL ENC1 FHOD3 GNAI1 MAD2L1 MAPT MYRIP NEFH PDYN PHYHIP PLEKHA5 POU4F1 RAB3A RAI2 SCN1A STMN1 STXBP1 TTK

Column: 41698_2024_566_MOESM1_ESM.pdf-4-Unnamed_0
Genes (22): ATP1A2 BCL7A CAMKV CD200 CLSTN2 DIRAS2 FLRT1 GABBR2 MLLT11 MPPED2 NBEA NCALD NKAIN1 PCLO PRKAR2B PTPRD RTN1 SLC38A1 SSBP3 SULT4A1 TSPAN12 WIF1

Column: 41698_2024_566_MOESM1_ESM.pdf-5-Up
Genes (23): ASPM ASRGL1 ATP1B1 CLASP2 GAD1 HS3ST2 HSPA12A HTR2A KIF5A MAP2 MARCKSL1 MN1 NDN NRIP3 PAIP2B PGBD5 RASL10A RGS7 RIMS2 SH3GL3 SLC1A1 TF ZBTB18

Column: 41698_2024_566_MOESM1_ESM.pdf-5-CIT
Genes (25): ANKRD46 AP3B2 C14orf132 CENPF CHD7 CYFIP2 ELOVL4 GADD45G IPCEF1 ITM2A MAGEH1 MAGEL2 MOB3B MYT1 NECAB2 NHLH1 NPPA NTRK2 PDE2A PDGFRA PPP1R9A RUNDC3B SEZ6L SUSD5 TRIM36

Column: 41698_2024_566_MOESM1_ESM.pdf-6-ATRNL1
Genes (25): ALCAM DLK1 DPF1 GABRG2 GRB14 GUCY1B1 HOXA9 HOXC10 HOXC6 LSAMP MLLT3 MNX1 MYBL1 NCAM1 NEUROD1 OS9 PBK PID1 PTPRT RAP1GAP RELN S100A1 SLC6A15 ZEB2 ZNF365

Column: 41698_2024_566_MOESM1_ESM.pdf-6-Unnamed_0
Genes (24): AMOTL2 APOD CCNE2 CCP110 EZH2 FSD1 GPRASP1 HMGB3 KIF15 LPAR4 MAL MEIS2 NELL1 PFN2 PIMREG PLLP PNOC SCAMP5 SLCO1C1 SOX5 SYP TMEM100 TSPAN7 TSPYL4

Column: 41698_2024_566_MOESM1_ESM.pdf-7-Up
Genes (25): ABAT ACSL6 ATP2B2 BCOR CAPN3 CDC20 CDCA8 CNTNAP2 DOCK3 EHD3 EN2 ERC2 GULP1 MYO16 PPFIA2 RACGAP1 SV2C SYN2 TSPAN13 VASH2 VIPR2 XYLT1 YPEL1 ZC4H2 ZNF711

Column: 41698_2024_566_MOESM1_ESM.pdf-7-PHGDH
Genes (23): ADGRB3 BIRC5 DLX2 EN1 ERBB4 FAM107A FXYD6 IGF2 IGSF1 LRRTM2 NR0B1 PAFAH1B3 PEG10 PLCL1 PTPRO REXO5 RIMS3 RPS6KA5 SLC30A10 SOX3 STXBP6 XK ZKSCAN7

Column: 41698_2024_566_MOESM1_ESM.pdf-8-PKP4
Genes (24): AHNAK2 C1RL C1S CA12 CCL2 CD44 CHI3L1 CP CXCL14 DPYD ECT2 EFEMP1 EMP3 F13A1 FBXO2 GBP2 KIF4A LGALS3 MYOF PLA2G5 POSTN PPM1E S100A10 ZNF124

Column: 41698_2024_566_MOESM1_ESM.pdf-8-Unnamed_0
Genes (24): ABCC3 ADM B3GAT1 CACNG3 CLEC5A DEPDC1 IGFBP3 IL11RA KIF11 LIF LTF MAN1C1 NALF2 NAMPT NNMT PDPN PI3 PLA2G2A PLAU PTX3 SDC4 SERPINE1 SLPI SRPX2

Column: 41698_2024_566_MOESM1_ESM.pdf-9-Down
Genes (24): ACOX2 ALOX5AP ANXA2 CAVIN1 CEMIP CHRNA9 CHST2 COPZ2 CXCL8 DKK1 DRAM1 FCGR2B IQGAP1 LUM MREG MXRA5 PLTP RCAN1 S100A4 SLC39A14 SOD2 SRPX STEAP3 TREM1

Column: 41698_2024_566_MOESM1_ESM.pdf-9-SLC22A18
Genes (25): ANXA1 ARSJ BHLHE40 CAV1 CCL20 CD163 CFI CH25H CNIH3 COL3A1 COL5A1 COL6A3 CPVL EMP1 FCGBP FZD7 GBP1 PROS1 PRSS23 PYGL RNASE4 SERPING1 SERPINH1 TIMP1 TNC

Column: 41698_2024_566_MOESM1_ESM.pdf-10-CASP1
Genes (23): ANG ANGPTL4 APOBEC3G ASPN CD151 COL15A1 CSTA CXCL2 CYBRD1 EPCIP GLIPR1 HOPX LOXL1 MOXD1 NDRG1 PLP2 RNASE2 SERPINF1 SLC2A10 TAGLN TDO2 TRIM22 TUBB6

Column: 41698_2024_566_MOESM1_ESM.pdf-10-Unnamed_0
Genes (24): ACTN1 AEBP1 BST2 CHI3L2 GADD45A HLA-DQA1 HRH1 IL6 KLF6 LAMA2 MAFF MICALL2 MVP NIBAN1 OSMR PCOLCE PLOD2 S100A11 S100A8 SERPINA1 SYNPO TNFRSF1A TRIP6 WIPI1

Column: 41698_2024_566_MOESM1_ESM.pdf-11-Down
Genes (25): ATF3 CASP4 COL4A1 COL5A2 COL6A2 CSRP2 EFEMP2 HP IER3 ITGA7 LAMB1 LOX LRP10 MCUB MRC2 PIEZO1 PIPOX PLAUR PSMB9 PTGS1 PTGS2 RBMS1 TNFRSF12A UPP1 ZFP36

Column: 41698_2024_566_MOESM1_ESM.pdf-11-PCSK5
Genes (25): ANXA4 CCL18 CYP1B1 FAS GADD45B GPX3 HS3ST3A1 ISG20 KANK2 LAMB2 LY96 MEOX2 MTMR11 RAB20 RRAS S100A9 SHC1 STAB1 TCIRG1 TGFB1I1 TGFBI TMEM140 VEGFA VSIG4 YAP1

Column: 41698_2024_566_MOESM1_ESM.pdf-12-PMP22
Genes (7): CLIC1 DPY19L1 IFI30 IGFBP6 ITGA3 LTBP2 VAMP5

Column: 41698_2024_566_MOESM1_ESM.pdf-12-Unnamed_0
Genes (9): C3 CCN1 COL4A2 DUSP4 FMOD FNDC3B IBSP LYVE1 S100A6

Column: 41698_2024_566_MOESM1_ESM.pdf-13-FLNA
Genes (8): CDKN1A GFPT2 ITGA2 LTBP3 MT1X OSBPL3 RARRES1 SOCS2

Column: 41698_2024_566_MOESM1_ESM.pdf-13-Unnamed_0
Genes (9): ADAMTS1 CRISPLD2 EGFR FCGR2A FKBP11 GPRC5A IRS2 PDIA5 PPL

Column: 41698_2024_566_MOESM1_ESM.pdf-18-Unnamed_0
Genes (40): ACTL6B BTBD8 CAMTA1 CDH18 CDK5R1 DCX DNM3 DUSP26 ELAVL2 ELAVL4 FGF9 GNAO1 GNG4 INA KCNB1 MAGI1 MYT1L NRXN1 NSG2 OPCML PAK3 PAK5 PCSK2 PLPPR1 PTBP2 RALYL RUNDC3A SEC61A2 SH3GL2 SHANK2 SLC17A6 SNAP25 SNAP91 STMN2 TAGLN3 TMEM35A TSPYL4 WASF1 ZBTB18 ZNF804A

Column: 41698_2024_566_MOESM1_ESM.pdf-18-Unnamed_2
Genes (39): ATP8A2 BTBD8 CDK5R1 CELF5 CHGA CPEB3 CPLX1 CRTAC1 DACH2 DYNC1I1 ELAVL2 ELAVL4 FAM117B FGF13 GABRG2 HYCC2 INA KCNJ3 KCTD16 KIF5C MAST1 MYT1L NSG2 PAK3 RPS6KA5 RUNDC3A SCAI SH3BGRL2 SH3GL2 SLC17A6 SNAP25 SRRM4 STMN2 STXBP1 STXBP5 SYNPR SYT13 TAGLN3 TMEM35A

Column: 41698_2024_566_MOESM1_ESM.pdf-18-Unnamed_4
Genes (40): ANO5 ATCAY ATRNL1 BASP1 BTBD8 CELF5 CLGN CNTNAP2 CRTAC1 DYNC1I1 ELAVL2 FGF13 GABRB3 HECW1 KCNQ5 KSR2 MYT1L NAP1L3 NMNAT2 NRXN3 PAK3 PAK5 PCSK2 PEX5L PGBD5 PHACTR1 PLCXD2 PRKCZ RAB3C RUNDC3A SCN3B SH3GL2 SHANK2 SNAP91 SRRM4 ST8SIA3 STMN2 SYNPR TAGLN3 UBE2QL1

Column: 41698_2024_566_MOESM1_ESM.pdf-19-CUX2
Genes (42): ANO3 ARHGAP33 ATP1A3 ATP8A1 BASP1 BSN CAMKV CAMSAP2 CELSR3 CEP170 CHGA CLASP2 CLGN FUT9 GAD1 GDAP1L1 GRM5 HPCAL4 IL1RAPL1 KIF21B L1CAM MTSS1 MYCN MYT1 PHACTR1 PIK3R3 PLCL1 R3HDM1 RAB33A RBFOX1 REEP1 RGS7 RIMS3 SATB1 SCN3B STMN1 STMN4 STXBP1 SYT1 TMEM151B TOX3 ZNF248

Column: 41698_2024_566_MOESM1_ESM.pdf-19-WASF1
Genes (38): ACTL6B ACVR1C AFF3 AKAP6 ARK2C ATP8A1 BASP1 CACNA1E CAMKV CDH18 CELF3 CHGB DNM3 FGF9 GPR85 LRRC7 NEGR1 NMNAT2 PAK5 PCSK2 PLCXD2 PLEKHM3 RAB3A RAB3C REPS2 RIMS3 SEPTIN3 SH3GL3 SLC12A5 SLC8A2 SNAP91 ST8SIA3 SVOP SYN2 TTC9B TUNAR UNC5A ZNF248

Column: 41698_2024_566_MOESM1_ESM.pdf-19-STXBP1
Genes (41): ACVR1C CACNA1E CALN1 DNM3 DUSP26 ELAVL4 ELMO1 FBXL16 FGF9 FRRS1L GRK3 GRM1 HTR2A INA JAKMIP1 JPH3 MTURN NSG2 PFN2 PGAP4 PHACTR3 PPFIA2 PPP1R3F PPP2R2C RAB33A RAB9B RIMS2 RPS6KA5 SH3GL3 SLC1A6 SLC9A6 SLCO5A1 SPHKAP SRCIN1 SRRM3 STXBP5 SYT1 SYT4 TMEM151B TMEM35A WASF1

Column: 41698_2024_566_MOESM1_ESM.pdf-20-CCP110
Genes (41): AMPH ARHGEF9 CA10 CHGB CXXC4 DGKB DLG3 DYNC1I1 FLRT1 GABRG2 GNG3 GPSM2 GSTA4 HPCA KCND2 KIF1A KIF5C KLRC3 MARCKSL1 NAP1L3 NRXN2 PCDH7 PGAP4 PJA1 PPP1R1A PPP3CB PRKCZ PTPRT RALGPS1 RAPGEF4 RNF144A RPRM SCN2A SH3GL3 SLC12A5 SLITRK2 SMPD3 SOX4 SYN1 TUBB4A UBQLN2

Column: 41698_2024_566_MOESM1_ESM.pdf-20-SYT4
Genes (43): ACVR2A ARHGEF9 ASXL3 ATP1A3 ATP2B3 ATP6V1G2 BRSK2 CBLN2 CPLX2 CUX2 DDN DUSP26 ELFN2 FRRS1L FSD1 GDPD1 GNAI1 HECW1 IGFBPL1 JPH3 KIF21B KSR2 MAPK8 MOAP1 PHACTR3 PPP3CB PRKCE RAB33A RBFOX1 RIMS1 RIMS2 RIPPLY2 RNF41 RTN1 SATB1 SLCO5A1 SRCIN1 STXBP6 TMEM132D UBE2QL1 USP49 WSCD2 ZDHHC22

Column: 41698_2024_566_MOESM1_ESM.pdf-20-CPLX1
Genes (43): AFF3 AMPH ARK2C ATL1 ATP1A3 ATP8A1 BEND4 BRSK2 CA10 CACNA2D2 CDH18 CELF4 CHGA DSCAML1 ERC2 FAM117B GDAP1 GFRA1 KCNJ3 KCTD16 KIF21B KLHL32 LRCH2 NECAB2 NKAIN1 NPY PHYHIP PKIA RAB11FIP4 RASL10A REPS2 RIMBP2 RPRM SH3BGRL2 SHISA7 SMPD3 SORCS1 SPOCK3 STMN4 SYT13 TCEAL2 TMEM196 VAT1L

Column: 41698_2024_566_MOESM1_ESM.pdf-21-NEFM
Genes (41): ASRGL1 ATAT1 ATP2B2 ATP6V1G2 B3GALT2 CDC7 CELF3 CLSTN2 DGKI DNAJC6 EYA1 FGF13 FHOD3 GABBR1 GABRA5 GPR17 HDGFL3 HOXD3 JADE3 JPH3 KLHL9 MLLT11 MTMR9 NALF1 NOL4 OMG PDE10A PDZRN4 PLCB1 PLCB4 PTPRD RIMS2 RNFT2 SHISAL1 SYN2 THSD7A TOP2B WDR47 YPEL1 ZFPM2 ZNF821

Column: 41698_2024_566_MOESM1_ESM.pdf-21-NAP1L3
Genes (40): ADAM22 AMER3 AMN1 ANKRD46 ATL1 BSN CALN1 CCDC85A DOK6 DSCAML1 GABRB3 GDAP1 GNG4 GSTA4 KAT6B KIF3A KIRREL3 MTURN NAPB NEUROD6 PACSIN1 PCLO PLPPR1 PRKCZ PRPSAP2 RAB11FIP4 RALGPS1 RBFOX3 RGS7 SCN3B SLC8A3 SLITRK1 SNCB TMEM151B TTC9 TUB UNC13C VSTM2L WDR47 ZNF25

Column: 41698_2024_566_MOESM1_ESM.pdf-21-SLITRK1
Genes (42): CAMKV CCDC85A CCNG2 CCP110 CDK5R1 CHGB DACH2 DCX DLGAP2 ELFN2 FGF13 FRMD4A GABRG2 GNG4 KCNH8 KIF5C LRRC8B MAGEE1 MBP NGEF NOL4 OTUD7A PCDH20 PCP4 PDZD4 PDZRN4 PPP3CB RAP2A RBFOX1 RGS7 RIMS3 RNF41 SEPTIN3 SLC8A2 SNAP25 SYN1 TMEFF2 UNC5A VIPR2 WNK2 ZBTB18 ZNF488

Column: 41698_2024_566_MOESM1_ESM.pdf-22-NMNAT2
Genes (26): ACOT7 ADAM22 AKT3 CRB1 CRMP1 CSNK1E CYFIP2 DLL3 ELMO1 EVL FAM171A1 KCNC1 MVB12B NDRG3 NECAP1 NFIB RAP2A RPS6KA5 RUFY3 SCN3A SEZ6L SLC1A1 SORCS3 SS18L1 USP11 ZNF536

Column: 41698_2024_566_MOESM1_ESM.pdf-22-GAD1
Genes (26): ANO3 ATCAY CAMK1D CBX1 CLSTN2 CNTN3 CSMD3 DLG2 JAKMIP1 KLHL9 LSM11 OLFM3 OPCML PCP4L1 PDE1A PGAP4 RAB9B RALYL RAPGEF4 SLC9A6 SPHKAP SSTR2 STX1B SV2B TBPL1 TRIM37

Column: 41698_2024_566_MOESM1_ESM.pdf-22-ATP8A2
Genes (26): ANKRD46 ANKS1B CD24 CNTN3 CPLX2 CSMD3 DLG2 FAM107B FAM133A FEZF2 FRMPD4 IGSF21 KCNIP2 KCNJ9 LRRTM4 PCDH7 PLCL1 RELN SCN2A ST18 STX1B TAFA2 TMCC2 UBE2E2 ZNF536 ZNF804A

Column: 41698_2024_566_MOESM1_ESM.pdf-24-Unnamed_0
Genes (14): CD44 CDH2 ELAVL2 GAPDH MMP3 MMP9 SERPINE1 SNAI1 SNAI2 TWIST1 TWIST2 VIPR2 ZEB1 ZEB2

Column: 41698_2024_566_MOESM1_ESM.pdf-24-SLC8A2
Genes (14): BASP1 CDH18 CRTAC1 DNM3 DUSP26 ELAVL1 ELAVL3 ELAVL4 JPH3 NSG2 PLCL1 REPS2 RPRM SH3GL3
